Paper: PMC9405192
Gene lists read by software from the paper's tables and supplementary files (Rummagene). Names were converted to human gene symbols, whatever the organism studied; row order is not kept.

Column: Table_1.xls-Feuil1-Unnamed_0
Caption: is composed of 571 genes of interest in oncology for diagnosis, prognosis, and theragnostics (**Supplementary Table 1**)  Clinical and histological characteristics of patient tumors and matched PDXs  Click here for additional data file
Genes (48): AXIN2, ASXL2, B2M, ALK, AXIN1, ARID5B, ARID2, AKT1, ABHD5, ACTL6B, BAP1, ABI2, APAF1, ATR, AGTR2, AXL, ACVR2A, ATRX, AURKA, AKAP9, AR, ARID1B, ASXL1, ARHGAP35, AJUBA, AKT3, ACVR2B, ABL1, ARFRP1, ABI1, ATM, ADGRB3, APC2, AMER1, ARAP3, AKT2, ARID1A, ACVR1, ACTL6A, ABI3, APC, ABCG2, ABCB1, BARD1, ADGRG6, ALPK2, ALDOA, ACVR1B

Column: Table_1.xls-Feuil1-Supplementary_Table_1
Genes (48): BMI1, BIRC2, BTK, BCLAF1, CDA, CD28, BRIP1, CCND3, BCL7C, BCL11B, CASP8, CCDC107, BRCC3, CARD11, BRCA1, BCL10, CCND1, BRD7, CBLB, CD36, BLM, BRK1, BCL2, CBFB, BCL11A, CALR, BRCA2, CD70, CD79B, BCORL1, CD79A, BRAF, BTG1, BCL7B, BMPR2, BCL6, CD58, BCOR, BCL2L12, BCL7A, CBLC, BRD9, CCND2, CBL, CD274, BCL2L1, CCNE1, BIRC3

Column: Table_1.xls-Feuil1-Unnamed_2
Genes (50): CHEK1, CHD1, CEBPA, CTNNA1, CYP2D6, CHD9, CUL4B, CHD6, CIITA, CIC, CTNND2, DCTD, CHD8, DCK, DDX3X, CSNK1A1, CYFIP1, CDKN2B, CTCF, CYFIP2, CUX1, CDKN2A, CDK8, CSF3R, CDH1, CHD4, CXCR4, CHD2, CDK12, CRKL, CTNNB1, CRBN, CITED2, CDKN1B, DDR2, CREBBP, CDKN2C, CDK4, CYP1A1, COQ6, CTPS1, DAXX, CSF1R, CDC25C, CHD3, CDKN1A, CHEK2, CNOT9, CDK6, CDC27

Column: Table_1.xls-Feuil1-Unnamed_3
Genes (50): EZH2, DPYD, DHX15, EPHB2, DPF1, ERBB2, EGFR, ETNK1, DPF3, EP400, DPF2, EPPK1, ELANE, EPHA2, FANCF, EPHA5, DNAJC21, EXT2, FADD, FAS, ELF3, EPHB1, DICER1, EBF1, DNMT1, FANCB, FANCA, EMSY, FANCI, EXT1, DDX41, FANCD2, ERCC2, ERBB4, FANCG, ERBIN, ESR1, ETV6, FANCL, PRXL2A, DNMT3A, FANCM, ERBB3, EIF1AX, EP300, EPHA3, DROSHA, FANCC, EPHA7, FANCE

Column: Table_1.xls-Feuil1-Unnamed_4
Genes (48): FLT3, FOXR2, H3C2, HLA-C, FLT4, GSTP1, FAT4, FBXW7, GNA11, GFI1, GATA6, H3C14, FGF4, GNAQ, FOXO1, H3C3, FSHR, H3-3A, FRS2, FOXA1, FBXO11, GLI1, GLI2, FUBP1, H1-5, GATA2, FH, FGF10, GRIN2A, GATA3, FGF3, FGFR2, FLT1, H3-3B, FOXP1, FAT2, GNA13, FGFR4, GNAS, FGFR3, FOXL2, GATA1, FGF19, HLA-B, FGFR1, FGF6, FAT1, HLA-A

Column: Table_1.xls-Feuil1-Unnamed_5
Genes (47): IGF1R, KMT2B, IDH1, KEAP1, KMT2D, KMT2A, ITPKB, LDLRAP1, ELP1, ING1, KLF4, JAK3, IKZF1, LZTR1, IKZF3, MAP2K1, KLF2, JAK2, MALT1, IRF8, LEPROTL1, IRF4, HNF1A, IRF2, ID3, KMT2C, HRAS, KDM5C, KLHL6, KIT, KRAS, MAP2K7, KBTBD4, IDH2, LCK, INPP4B, IRS2, MAP2K2, HOXB13, IGF2R, KANSL1, LYN, MAP2K4, KDR, KDM6A, IL6ST, JAK1

Column: Table_1.xls-Feuil1-Unnamed_6
Genes (48): MLH3, MAP3K1, AFDN, MED16, NFE2L2, MSH6, NCKAP1L, MTOR, MECOM, NCOR1, MST1R, MYO3A, MEN1, NCKAP1, MYC, MITF, NF2, MDM4, MN1, NCOR2, MET, MBD4, MYOD1, MGA, MYCN, MFHAS1, MYD88, MEF2C, NAV3, MPL, MED12, NAF1, MCL1, MLH1, MUTYH, MRE11, MEF2B, MTHFR, MDM2, MSH3, MYCL, MSH2, MED1, MAPK1, NBN, MYB, MAX, NF1

Column: Table_1.xls-Feuil1-Unnamed_7
Genes (50): PIM1, NPM1, PCBP1, PHF10, NT5C2, PBRM1, PAX6, NTHL1, PLCG2, PIK3CA, NOTCH1, NSD2, NUP93, PIK3CB, PIK3R1, POLE, NOTCH4, PDGFRB, PAX5, PLEKHS1, PIK3C2B, NRAS, NIPBL, PHF6, NOTCH2, PKD1, NFKBIE, PMS2, NQO1, OTX2, PALB2, NUMA1, PHGDH, PIK3R2, NR2F2, PGR, PMS1, PLCB4, PHOX2B, NSD1, NOTCH3, PPM1D, POLR2D, PLCG1, POT1, NUP214, POLD1, POLE2, PIK3CG, PDGFRA

Column: Table_1.xls-Feuil1-Unnamed_8
Genes (49): PPP2R1A, RASA2, PTPRD, RASA1, RHOA, PRKD2, PRKD1, RB1, RHEB, PRKCI, QKI, PRIM2, PRDM1, RAD51, RPL5, PRPF8, PTPRT, RIMS1, RIT1, PXDNL, RBBP6, PPP6C, RBM10, RECQL4, ROS1, ROBO2, RUNX1, RAB40A, PTPN11, RPL22, PREX2, RAD21, RAC1, RAD51C, PRSS8, PTPRB, ROBO1, RAD51B, RET, PTEN, RPTOR, RAD54L, RAD50, RAF1, RNF43, PTCH1, RNF169, RICTOR, RAD51D

Column: Table_1.xls-Feuil1-Unnamed_9
Genes (50): SGK1, SETD2, SMARCD1, SARAF, SPEN, SMAD2, SMARCC1, SOX9, SMARCE1, SMC3, SMO, SNCAIP, SOCS1, SLC2A9, SDHB, STAG1, SH2B3, SF3B1, SS18, SLIT2, SAMD9, SMUG1, SPOP, SMARCD3, SMARCB1, SETBP1, SMARCD2, SMARCA4, SRP72, SMAD3, SRCAP, SOX10, SDHC, SF3B2, SNX25, SBDS, SDHD, SDHA, SLC29A1, SMAD4, SRSF2, SAMD9L, SLX4, RXRA, SMARCC2, SLC1A2, SMARCA2, SOX2, SMC1A, SETDB1

Column: Table_1.xls-Feuil1-Unnamed_10
Genes (49): STAT3, TSC1, STAT5B, THSD7B, TGFBR2, STAG2, TDG, TERT, TNFAIP3, TBC1D12, TET1, THAP12, UBE2K, TP73, TCF3, TET3, WASF1, STK11, TET2, SUZ12, TENT5C, UBR5, TCF4, THBS1, TSC2, TCF12, WAS, TNF, U2AF2, VHL, TRAF2, TCF7L2, U2AF1, STAT6, TRRAP, VEGFA, TBX3, SUFU, TBL1XR1, TP53BP1, TAF1L, TAF1, TNFRSF14, TP53, SYF2, TRAF3, STMN2, TLR4, TBR1

Column: Table_1.xls-Feuil1-Unnamed_11
Genes (21): ZFP36L1, ZNF143, XRCC2, ZDHHC19, WRN, ZIC1, WT1, ZFP36L2, XRCC3, ZRSR2, XPO1, ZMYM3, XRCC1, ZFHX3, ZNF750, WDR74, ZMYM4, WASF3, WASF2, ZNF471, ZNF292

Column: Table_4.xlsx-Variants-Unnamed_2
Caption: Figure 1B. We characterized genomic alterations for 571 cancer-related genes (Supplementary Table 1 and **Supplementary Table 4**)  Next-generation sequencing results (mutations, copy number alterations, microsatellite status and tumor mutational burden)  Click here for additional data file
Genes (95): MITF, BRAF, FAT4, BLM, UBR5, CCNE1, NUMA1, MST1R, KMT2D, ARAP3, ERCC2, MTOR, KMT2B, NF1, VHL, FANCC, KMT2A, DPF1, LCK, FAT2, SMARCA2, CDKN2A, ZFP36L2, RHOA, RUNX1, RBM10, BAP1, CHEK2, FBXW7, MLH1, CREBBP, AKT2, TERT, MAP2K4, SRCAP, BRCA1, RECQL4, FGFR3, RB1, MGA, ARID1B, ATRX, SDHD, CHD8, PLCG1, PPM1D, NFE2L2, SPEN, MEN1, ERBB3, FOXA1, EP400, TSC1, KRAS, NOTCH3, RASA1, KMT2C, ARID2, PIK3CA, STAG2, NF2, PTEN, EPHA3, NUP93, NCOR1, ATR, KDM6A, PBRM1, FAT1, TP53, CHD9, SAMD9L, B2M, MN1, THSD7B, ERBB2, TET1, PLCB4, CHD1, HRAS, POLD1, CDKN1A, FOXP1, TRRAP, CIC, ZNF292, BIRC2, WASF3, NCOR2, EP300, NCKAP1, ELF3, ROBO1, AMER1, ARID1A

Column: Table_4.xlsx-CNV-Genes
Genes (8): CCND1, SMARCA4, PTEN, MDM2, TP53, ARID1B, ERBB2, MSH2
